Paper: PMC12119994 (part 1 of 3)
Source: Rummagene, which extracts columns of genes from supplementary tables. Genes are given as human symbols even where the study used another organism, and not in the table's order.

Column: 41598_2025_910_MOESM1_ESM.xlsx-Additional_file_1_Active_Compon-Unnamed_2
Genes (2058): A2ML1, AADAC, AADACL2, AADACL3, AADACL4, AAGAB, ABAT, ABCA1, ABCA6, ABCB1, ABCB11, ABCC2, ABCC3, ABCC4, ABCF2, ABCF3, ABCG1, ABCG2, ABCG5, ABCG8, ABHD15, ABI1, ABL1, ACAA2, ACACA, ACADM, ACE, ACE2, ACHE, ACKR3, ACLY, ACOT11, ACOT12, ACOX1, ACP3, ACR, ACSF3, ACSL1, ACSL4, ACTA1, ACTA2, ACTB, ACTBL2, ACTC1, ACTG1, ACTG2, ACTL10, ACTL6A, ACTL6B, ACTL7A, ACTL7B, ACTL8, ACTL9, ACTR10, ACTR1A, ACTR1B, ACTR2, ACTR3, ACTR3B, ACTR3C, ACTR8, ACTRT1, ACTRT2, ACTRT3, ACVRL1, ADA, ADA2, ADAM22, ADAM23, ADAMTS4, ADAR, ADARB1, ADARB2, ADCYAP1, ADGRD1, ADGRD2, ADGRE1, ADGRE2, ADGRE3, ADGRF1, ADGRF3, ADGRF4, ADGRF5, ADGRG2, ADGRG3, ADGRG4, ADGRG5, ADGRG6, ADGRG7, ADGRL1, ADGRL2, ADGRL3, ADGRL4, ADH1A, ADH7, ADIPOR1, ADIPOR2, ADK, ADORA1, ADORA2B, ADRA1A, ADRA1B, ADRA1D, ADRA2A, ADRA2B, ADRA2C, ADRB1, ADRB2, ADRB3, AFMID, AFTPH, AGA, AGBL1, AGBL3, AGBL4, AGBL5, AGER, AGT, AGTPBP1, AGTR1, AGTR2, AGTRAP, AGXT2, AHCY, AHCYL1, AHR, AHSA1, AIMP1, AKR1B1, AKR1B10, AKR1C1, AKR1C2, AKR1C3, AKT1, ALAD, ALAS1, ALAS2, ALB, ALDH1A1, ALDH1A3, ALDH2, ALDH3A1, ALDH9A1, ALG9, ALOX5, ALPI, ALPL, ALPP, AMBP, AMD1, AMH, AMIGO1, AMOTL1, AMPD1, AMPD2, AMPD3, AMT, AMY1A, AMY1C, AMY2A, AMY2B, AMZ1, AMZ2, ANGPT1, ANGPTL7, ANKRD11, ANKRD17, ANTXR2, ANXA11, AP3D1, APAF1, API5, APLNR, APOB, APOE, APOH, APOM, APP, AQP4, ARC, AREG, ARF1, ARF4, ARHGAP17, ARHGAP5, ARID4A, ARNT2, ASIC1, ASIC2, ASIC3, ASIC4, ASIC5, ASL, ASRGL1, ATAD3A, ATF3, ATF6, ATF7IP, ATG3, ATG5, ATG7, ATM, ATMIN, ATP5F1B, ATP6V1B1, ATP6V1B2, ATP8A1, ATP8A2, ATP9B, ATRNL1, AUH, AURKA, AVPR1A, AXIN2, AZIN1, AZU1, B2M, BACE1, BAD, BAK1, BAX, BBC3, BCAM, BCAP29, BCHE, BCKDHA, BCL2, BCL2A1, BCL2L1, BCL2L11, BCL2L2, BCO1, BDH2, BDKRB1, BDNF, BET1, BHMT, BIRC3, BIRC5, BLZF1, BMAL1, BMAL2, BMP10, BMP15, BMP2, BMP3, BMP4, BMP5, BMP6, BMP7, BMP8A, BMP8B, BMPR2, BNIP1, BOK, BRCA1, BRCA2, BRSK1, BRSK2, BSG, BTG2, BTK, BTRC, C1QTNF5, C1RL, C1S, C2, C3, C3AR1, C4A, C4B, C4BPB, C5, C5AR1, C8G, CA13, CA2, CACNA1A, CACNA1B, CACNA1D, CACNA1F, CACNA1G, CACNA1S, CAD, CALCA, CALCRL, CAMP, CASP1, CASP3, CASP4, CASP7, CASP8, CASP9, CASQ1, CASQ2, CAT, CATSPER1, CAV1, CBR1, CBR3, CBR4, CCDC34, CCK, CCL17, CCL19, CCL2, CCL20, CCL21, CCL22, CCL25, CCL26, CCL27, CCL28, CCNA2, CCNB1, CCND1, CCND2, CCND3, CCNE1, CCNE2, CCR1, CCR10, CCR2, CCR3, CCR4, CCR5, CCR6, CCR7, CCR8, CCR9, CD14, CD1D, CD1E, CD2, CD207, CD209, CD274, CD28, CD320, CD33, CD34, CD36, CD4, CD40, CD40LG, CD68, CD69, CD79A, CD79B, CD80, CD86, CDC123, CDC25A, CDC25B, CDC42, CDH1, CDH11, CDH23, CDK1, CDK2, CDK4, CDK6, CDK7, CDKN1A, CDKN2A, CDKN3, CDX1, CDX2, CEBPB, CEL, CELA1, CELA2A, CELA2B, CELA3A, CELA3B, CERS2, CERS3, CERS4, CERS5, CERS6, CES1, CES2, CETP, CFB, CFD, CFI, CFLAR, CFTR, CGB3, CHAMP1, CHDH, CHEK1, CHEK2, CHGA, CHGB, CHI3L1, CHI3L2, CHIA, CHIT1, CHKB, CHRFAM7A, CHRM1, CHRM2, CHRM3, CHRNA1, CHRNA10, CHRNA2, CHRNA3, CHRNA4, CHRNA5, CHRNA6, CHRNA7, CHRNA9, CHRNB1, CHRNB2, CHRNB3, CHRNB4, CHRND, CHRNE, CHRNG, CHUK, CIT, CITED1, CKS2, CLCF1, CLCN1, CLCN2, CLCN3, CLCN4, CLCN5, CLCN6, CLCN7, CLCNKA, CLCNKB, CLDN1, CLDN4, CLDN5, CLEC2B, CLEC4A, CLIC4, CLSTN1, CMA1, CMBL, CNN3, CNOT2, CNR1, CNR2, COL11A2, COL1A1, COL2A1, COL3A1, COL7A1, COLEC11, COPS3, COPS5, CORIN, CORO1C, CORO7-PAM16, CP, CPA1, CPA2, CPA3, CPA4, CPA6, CPB1, CPB2, CPO, CPSF2, CPSF3, CREB1, CREBZF, CREM, CRHR2, CRIM1, CRIP1, CRK, CRP, CRTC2, CRYZ, CS, CSF2, CSF2RA, CSF3, CST4, CTBP1, CTDSP1, CTHRC1, CTLA4, CTNNB1, CTRB1, CTRB2, CTRC, CTRL, CTSD, CTSG, CTSL, CUBN, CUL5, CX3CL1, CX3CR1, CXCL1, CXCL10, CXCL11, CXCL12, CXCL13, CXCL16, CXCL2, CXCL5, CXCL6, CXCL8, CXCL9, CXCR1, CXCR2, CXCR3, CXCR5, CXCR6, CYB5R2, CYBB, CYC1, CYLC2, CYP11A1, CYP11B1, CYP17A1, CYP19A1, CYP1A1, CYP1A2, CYP1B1, CYP27A1, CYP27B1, CYP2A13, CYP2A6, CYP2C9, CYP2D6, CYP3A4, CYP4A11, CYP4A22, CYP4B1, CYP7A1, CYTH3, DAG1, DAXX, DCAF5, DCLK1, DCLRE1A, DCLRE1B, DCLRE1C, DCT, DCXR, DDAH1, DDC, DDIT4, DDX21, DDX3Y, DDX5, DECR1, DECR2, DEFB104A, DFFB, DGAT2, DGKD, DHCR24, DHRS1, DHRS12, DHRS13, DHRS2, DHRS4, DHRS4L2, DHRS7B, DHRS7C, DHRSX, DHX38, DIMT1, DIO1, DIP2B, DIP2C, DIXDC1, DKC1, DKK2, DLGAP5, DMBT1, DMC1, DMKN, DMPK, DMTN, DNA2, DNAJB4, DNAJC15, DNM1L, DNMT1, DNMT3A, DNMT3B, DNPEP, DOK4, DPEP1, DPEP3, DPM1, DPP4, DRD1, DRD3, DUOX2, DUSP10, DUSP3, DUSP8, DYNLRB1, DYRK2, E2F1, E2F2, E2F4, E2F6, EAF2, EBF1, EBF2, EBF3, EBF4, ECE1, ECE2, ECEL1, ECI1, ECM1, EDN1, EDRF1, EEFSEC, EEIG2, EGF, EGFLAM, EGFR, EGLN1, EGR1, EHHADH, EI24, EIF1, EIF2A, EIF2B4, EIF2S1, EIF4G2, EIF6, ELANE, ELF3, ELK1, ELL, ELN, EMB, ENG, ENO1, ENO2, ENO3, ENO4, ENOX2, ENPEP, ENPP2, ENPP4, ENPP6, ENPP7, EP300, EPAS1, EPHA1, EPHB1, EPHX1, EPO, ERBB2, ERBB3, ERCC1, ERCC2, ERRFI1, ESR1, ESR2, ESRRA, ETNK2, ETS1, EVA1C, EYS, F10, F11, F12, F13A1, F3, F7, F9, FABP1, FABP4, FADD, FAM111B, FAM20A, FAM20B, FANCL, FAS, FASN, FBLN5, FBN3, FBP2, FBXO44, FBXO6, FBXO9, FCAR, FCER1A, FCER2, FCGR2B, FCSK, FDPS, FDX1, FECH, FEN1, FGD4, FGF2, FGF7, FGFR2, FICD, FKBP14, FLT1, FLT4, FN1, FOLR2, FOS, FOSL2, FOXC2, FOXO1, FOXO3, FOXP3, FPR1, FPR3, FRZB, FSHR, FST, FTL, FTMT, FUCA1, FUCA2, FURIN, FUS, FYN, FYTTD1, FZD1, FZD10, FZD2, FZD3, FZD4, FZD5, FZD6, FZD7, FZD8, FZD9, G3BP1, G6PC1, G6PD, GAB1, GABARAP, GABRA1, GABRB2, GABRB3, GABRD, GABRP, GABRR2, GADD45G, GAL, GALE, GALM, GALNS, GALNT13, GALNT15, GALNT17, GALNT18, GALNT4, GALNT5, GALNT6, GALNT8, GALNT9, GALNTL5, GALNTL6, GALR1, GALR2, GALR3, GALT, GAP43, GAPDH, GATM, GBA2, GBF1, GCG, GCH1, GCK, GCLC, GCLM, GCSH, GDF1, GDF10, GDF11, GDF3, GDF5, GDF6, GDF7, GDF9, GDNF, GDPD1, GDPD2, GDPD4, GDPD5, GFPT1, GFPT2, GFRA2, GFRA3, GFUS, GGT5, GHRL, GIT2, GJA1, GJB1, GJB2, GLA, GLB1, GLB1L, GLB1L2, GLP1R, GLS2, GLTP, GLUL, GLYAT, GLYATL1, GMPS, GNAI1, GNAI2, GNAI3, GNAT3, GNMT, GNRH1, GNRHR, GOLGA5, GPCPD1, GPER1, GPHN, GPR142, GPR17, GPR18, GPR55, GPT, GPX1, GPX3, GRIA2, GRIN1, GRIN2A, GRIN2D, GRIN3A, GRINA, GRM1, GRM2, GRM3, GRM4, GRM5, GRM6, GRM7, GRM8, GSK3B, GSPT1, GSR, GSS, GSTA1, GSTA2, GSTA5, GSTM1, GSTM2, GSTM4, GSTP1, GTF2B, GTF2E2, GTF2H2, GUSB, GYPB, GZMA, GZMB, GZMH, GZMK, GZMM, H2AX, H3C15, H6PD, HABP2, HADHB, HAS2, HBEGF, HCAR2, HCAR3, HCK, HCRT, HDC, HDGF, HDHD2, HDHD5, HEATR5B, HEBP1, HEPH, HEPHL1, HERC5, HGF, HGFAC, HGS, HHIP, HIF1A, HIF3A, HIRA, HK1, HK2, HLA-A, HLA-B, HLA-C, HLA-F, HLA-G, HLCS, HMGA1, HMGCR, HMGN2, HMOX1, HNRNPA3, HNRNPD, HNRNPU, HOMER2, HOXA1, HP, HPGD, HPGDS, HPN, HPR, HR, HRH3, HRH4, HS3ST3A1, HSD11B1, HSD11B1L, HSD17B1, HSD17B10, HSD17B11, HSD17B13, HSD17B14, HSD17B7, HSD17B8, HSDL2, HSF1, HSP90AB1, HSPA5, HSPA6, HSPB1, HSPH1, HTATIP2, HTR1A, HTR1B, HTR1E, HTR1F, HTR3A, HTR3B, HTR3C, HTR3D, HTR3E, HTR5A, HTR7, HUS1, IAPP, ICAM1, IFI27, IFI30, IFI44L, IFNA2, IFNAR2, IFNB1, IFNG, IGF1, IGF1R, IGF2, IGF2R, IGFBP3, IGFN1, IGHMBP2, IGSF22, IKBKB, IL10, IL10RA, IL12A, IL12B, IL13, IL16, IL17A, IL17B, IL17C, IL17F, IL18, IL1A, IL1B, IL1R2, IL2, IL21, IL21R, IL2RG, IL33R, IL34, IL4, IL5, IL6, IL7R, IL9, ILRUN, IMMP2L, IMPDH2, ING4, INHBB, INHBC, INS, INSIG1, INSM1, INSR, INTS11, INTS9, IPCEF1, IPO13, IPO7, IPPK, IREB2, IRF1, IRF3, IRF6, IRGM, IRS1, ISYNA1, ITGA11, ITGA2B, ITGA5, ITGB1, ITGB2, ITPA, IVL, IZUMO1R, JAK1, JAK2, JAM3, JAML, JCHAIN, JUN, JUNB, JUND, KATNA1, KCNA4, KCNA5, KCNE1, KCNH1, KCNK1, KCNK10, KCNK2, KCNN4, KCNQ1, KCTD20, KDR, KEL, KHDRBS1, KHSRP, KIT, KL, KLF10, KLHL1, KLK1, KLK10, KLK11, KLK12, KLK13, KLK14, KLK15, KLK2, KLK3, KLK4, KLK5, KLK6, KLK7, KLK8, KLK9, KLKB1, KLRC1, KLRC3, KLRK1, KPNA2, KPNA5, KPNA6, KPNA7, KRT5, L3MBTL1, LAMA1, LAMA2, LAMA5, LAMB3, LAMC1, LCAT, LCMT1, LCP2, LCT, LDLR, LEFTY1, LEFTY2, LEMD2, LEMD3, LGALS1, LGALS12, LGALS13, LGALS14, LGALS16, LGALS4, LGALS9B, LGALS9C, LGR5, LGSN, LHFPL6, LHPP, LIPT2, LMCD1, LPA, LPAR1, LPAR2, LPAR3, LPAR5, LPL, LRP12, LRRFIP1, LTA4H, LTC4S, LTF, LY96, LYZ, MAD2L1BP, MAFF, MAFG, MAFK, MAN2A1, MAN2B1, MAOA, MAOB, MAP1A, MAP1B, MAP1LC3C, MAP2, MAP2K1, MAP2K4, MAP3K11, MAP3K14, MAP3K20, MAP3K5, MAPDA, MAPK1, MAPK10, MAPK12, MAPK13, MAPK14, MAPK3, MAPK8, MAPK8IP1, MAPK9, MARCO, MARK1, MARK2, MARK3, MARK4, MARS2, MASP1, MASP2, MAT2A, MAT2B, MATR3, MBTPS1, MC1R, MCHR1, MCHR2, MCL1, MCTP1, MCTS1, MDM2, ME1, MEF2C, MEGF9, MELK, MELTF, MET, METAP2, MFGE8, MFRP, MFSD1, MGAM, MGST1, MLH3, MMD, MME, MMEL1, MMP1, MMP14, MMP2, MMP3, MMP8, MMP9, MMUT, MPO, MR1, MRE11, MRPL35, MRTFB, MS4A7, MSH3, MSI1, MSR1, MST1, MT-CYB, MT-ND2, MT-ND5, MT1E, MT1X, MTA3, MTERF1, MTNR1A, MTNR1B, MTOR, MTPN, MTRR, MTTP, MUC1, MUC2, MUTYH, MVK, MYBBP1A, MYC, MYD88, MYLK, MYOD1, MZT1, N4BP2, NAE1, NAGA, NALCN, NANOG, NARS1, NASP, NAT1, NAT10, NBN, NCBP1, NCF1, NCOA1, NCOA2, NDOR1, NDUFS1, NDUFS8, NECAP2, NECTIN1, NECTIN3, NEIL1, NEIL2, NFATC1, NFATC3, NFE2L2, NFIL3, NFIX, NFKB1, NFKBIA, NFS1, NGF, NKX2-5, NKX3-1, NLGN4X, NMNAT1, NMNAT2, NMNAT3, NMS, NMUR1, NMUR2, NOD1, NODAL, NOS1, NOS2, NOS3, NOTCH1, NOX1, NOX3, NOX4, NPB, NPBWR1, NPBWR2, NPC1, NPEPPS, NPHS1, NPTN, NPW, NPY, NPY1R, NPY2R, NPY4R2, NPY5R, NQO1, NQO2, NR1H2, NR1H3, NR1H4, NR1I2, NR1I3, NR2C2, NR3C1, NR3C2, NR5A1, NRG2, NSG1, NT5C1B, NT5E, NTF3, NTRK1, NTRK2, NUDT10, NUDT6, NUP62, NUP88, NUS1, OCLN, ODC1, OGA, OGG1, OLAH, OLFML2A, OLFML2B, OLFML3, OLR1, OPRK1, OPRL1, OSBPL7, OTC, OVCH1, OVGP1, OXER1, OXGR1, OXTR, P2RY1, P2RY11, P2RY12, P2RY13, P2RY14, P2RY4, P3H1, P4HA2, PAM, PAM16, PANX1, PANX2, PAPOLB, PAPOLG, PAPPA, PAPSS1, PARP1, PAX5, PCCA, PCDH12, PCK1, PCMT1, PCMTD2, PCNA, PCOLCE, PCSK1, PCSK2, PCSK4, PCSK5, PCSK7, PCSK9, PCYT1A, PCYT1B, PDCD2, PDCD5, PDCD7, PDE2A, PDE3A, PDE3B, PDE4A, PDE5A, PDGFRB, PDGFRL, PDLIM3, PDX1, PDXK, PDYN, PDZK1IP1, PECAM1, PECR, PELP1, PENK, PFAS, PFKFB1, PFKFB4, PFKM, PGA5, PGAM1, PGD, PGP, PGR, PHEX, PHGDH, PHLDA2, PHOSPHO1, PI4K2A, PI4KB, PIAS3, PICALM, PIK3CA, PIK3CB, PIK3CD, PIK3CG, PIK3R1, PILRA, PIM1, PIR, PKD1, PKIA, PKLR, PKM, PKP3, PLA2G1B, PLA2G7, PLAT, PLAU, PLAUR, PLB1, PLCD1, PLG, PLIN1, PLN, PLP2, PLPBP, PLPPR2, PLXDC2, PLXND1, PMAIP1, PMPCA, PMPCB, PMS2, PNKP, PNLIP, PNOC, PNPLA5, POC1B-GALNT4, POLD1, POLG, POLM, POLR2B, POMC, PON1, POR, POTEE, POTEI, POTEJ, PPARA, PPARD, PPARG, PPARGC1A, PPBP, PPFIBP1, PPIF, PPM1A, PPOX, PPP1R13B, PPP1R14A, PPP1R15A, PPP1R1A, PPP1R1B, PPP2CA, PPP2R5A, PPP3CA, PPP5C, PPY, PRDM5, PRDX2, PRDX3, PRDX5, PRDX6, PRIM1, PRKAA1, PRKAA2, PRKAB1, PRKACA, PRKACB, PRKACG, PRKAG2, PRKCA, PRKCB, PRKCD, PRKCE, PRKD1, PRKDC, PRKG1, PRKG2, PRKN, PRKX, PRL, PRMT6, PROC, PRODH, PRODH2, PROZ, PRP4K, PRRT2, PRSS1, PRSS12, PRSS21, PRSS22, PRSS27, PRSS3, PRSS33, PRSS36, PRSS37, PRSS38, PRSS48, PRSS50, PRSS53, PRSS54, PRSS55, PRSS57, PRSS58, PRSS8, PRTN3, PSEN2, PSMD3, PSMG1, PTEN, PTGDR2, PTGER1, PTGER3, PTGES, PTGES3, PTGFR, PTGR1, PTGS1, PTGS2, PTK2, PTN, PTPN1, PTPN11, PTPN13, PTPRA, PTPRG, PTPRN2, PUM2, PYGO1, PYROXD2, PYY, RAB40C, RAB7A, RAC1, RAC3, RAD51, RAD51B, RAD9A, RAD9B, RAF1, RAPGEF3, RARA, RASA1, RASA2, RASGRP1, RASSF1, RB1, RBBP7, RBKS, RBM10, RBP2, RBPJ, RCAN1, RCL1, RDH10, RDH11, RDH12, RDH13, RDH14, RDH8, RELA, RELN, REN, REPS1, REV1, REXO2, RFK, RGS12, RGS13, RGS14, RGS18, RGS21, RGS5, RGS6, RGS8, RHO, RHOA, RHOB, RHOC, RICTOR, RIMKLB, RIOX1, RIPK3, RIPOR2, RNASE1, RNF112, RNF144A, RNF4, RNFT2, RNH1, ROM1, ROS1, RPA1, RPS6, RRM2, RRM2B, RSAD2, RSPO1, RSPO3, RSPO4, RTEL1, RTL10, RUNX1T1, RUNX2, RXFP3, RXFP4, RXRA, RXRG, S100A12, S1PR1, S1PR2, S1PR3, S1PR4, S1PR5, SAMD7, SAT1, SCARB1, SCD, SCN11A, SCN3A, SCN5A, SCN8A, SCN9A, SCNN1A, SCNN1B, SCNN1D, SCNN1G, SDC3, SDF2L1, SDHA, SDHB, SDR16C5, SEC11A, SEL1L3, SELE, SELP, SEMA3A, SEMA3C, SEMA3D, SEMA3E, SEMA3F, SEMA3G, SEMA4A, SEMA4B, SEMA4C, SEMA4D, SEMA4F, SEMA4G, SEMA5A, SEMA5B, SEMA6A, SEMA6C, SEMA6D, SEMA7A, SERPINA1, SERPINA10, SERPINA3, SERPINA5, SERPINC1, SERPIND1, SERPINE1, SERPINF1, SERTAD3, SERTAD4, SESN1, SESN2, SFRP1, SFRP2, SFRP4, SFRP5, SFTPB, SGCD, SH2D1A, SH3BGRL, SH3RF3, SHB, SI, SIK2, SIRT2, SIRT3, SIRT7, SLA2, SLAMF1, SLC12A1, SLC12A2, SLC12A3, SLC12A5, SLC12A7, SLC12A8, SLC12A9, SLC13A1, SLC13A2, SLC13A3, SLC13A4, SLC13A5, SLC16A1, SLC16A10, SLC16A11, SLC16A12, SLC16A5, SLC16A6, SLC16A8, SLC16A9, SLC17A3, SLC17A5, SLC17A7, SLC18A3, SLC22A1, SLC22A10, SLC22A11, SLC22A12, SLC22A2, SLC22A24, SLC22A25, SLC22A5, SLC22A6, SLC22A7, SLC22A8, SLC22A9, SLC25A10, SLC25A11, SLC25A15, SLC26A7, SLC28A1, SLC2A1, SLC2A11, SLC2A14, SLC2A2, SLC2A3, SLC2A4, SLC2A5, SLC2A7, SLC2A9, SLC33A1, SLC33A2, SLC35D2, SLC35G3, SLC39A6, SLC39A9, SLC3A1, SLC41A3, SLC44A2, SLC44A3, SLC44A5, SLC4A1, SLC5A10, SLC5A12, SLC5A4, SLC5A5, SLC5A6, SLC5A7, SLC5A8, SLC6A1, SLC6A11, SLC6A12, SLC6A13, SLC6A15, SLC6A16, SLC6A17, SLC6A18, SLC6A19, SLC6A2, SLC6A20, SLC6A3, SLC6A4, SLC6A5, SLC6A7, SLC6A8, SLC6A9, SLC7A10, SLC7A11, SLC7A13, SLC7A14, SLC7A3, SLC7A6, SLC7A7, SLC8B1, SLC9A1, SLC9B1, SLCO1B1, SLCO2B1, SLFN11, SLPI, SMAD2, SMAD4, SMAD7, SMC1A, SMO, SMS, SNAI2, SNX18, SNX24, SNX5, SOAT1, SOD1, SOD2, SOD3, SOX17, SP1, SP140L, SPAG6, SPANXD, SPARC, SPATA13, SPEN, SPHK1, SPI1, SPNS1, SPNS2, SPNS3, SPOCK3, SPP1, SPR, SPRY1, SPSB3, SQSTM1, SRC, SREBF1, SREBF2, SRGAP3, SRPK1, SRXN1, SST, SSTR1, SSTR2, SSTR4, SSTR5, ST13, ST14, STAB2, STAR, STARD4, STAT1, STAT3, STAT4, STAT6, STAU1, STAU2, STK24, STK25, STRADA, STX16, SUCNR1, SUFU, SULT1E1, SURF1, SV2B, SYK, TAF9, TAOK3, TAS2R1, TAS2R10, TAS2R13, TAS2R14, TAS2R16, TAS2R19, TAS2R20, TAS2R3, TAS2R30, TAS2R31, TAS2R38, TAS2R39, TAS2R4, TAS2R40, TAS2R41, TAS2R42, TAS2R43, TAS2R46, TAS2R5, TAS2R50, TAS2R60, TAS2R7, TAS2R8, TAS2R9, TATDN1, TATDN3, TBC1D2, TBC1D5, TBC1D7, TBX2, TBXA2R, TBXAS1, TCF12, TCF7L2, TEP1, TF, TFAM, TFAP2C, TFB1M, TFEB, TFF1, TFRC, TGFA, TGFB1, TGFB2, TGFB3, TGFBR1, TGFBR2, TGM2, TGM3, TGM5, THBD, THNSL2, THTPA, TIMP1, TINF2, TJP2, TLR2, TLR4, TLR9, TM4SF5, TMIGD3, TMPO, TMPRSS11A, TMPRSS11B, TMPRSS11D, TMPRSS11E, TMPRSS11F, TMPRSS12, TMPRSS13, TMPRSS15, TMPRSS2, TMPRSS3, TMPRSS4, TMPRSS5, TMPRSS6, TMPRSS7, TMPRSS9, TNF, TNFAIP3, TNFRSF10A, TNFRSF10B, TNFRSF10D, TNFRSF1A, TNFSF10, TNFSF13B, TNFSF15, TNIP1, TNMD, TNNT2, TNS1, TOP1, TOP1MT, TOP2A, TOP2B, TOP3A, TOP3B, TP53, TP73, TPI1, TPP2, TPSAB1, TPSD1, TPSG1, TPT1, TRABD2A, TRAF1, TRAF2, TRAK2, TREH, TREM2, TRIB3, TRIM58, TRIM66, TRIM69, TRIML2, TRMT5, TRNT1, TRPA1, TRPC1, TRPC3, TRPC6, TRPC7, TRPM1, TRPM2, TRPM8, TRPV1, TRPV3, TRPV4, TSHR, TSN, TSPAN12, TTN, TXN2, TXNIP, TXNRD1, TXNRD2, TYR, TYROBP, TYRP1, TYW1, UBA6, UBE3C, UBE4A, UCHL1, UCP2, UCP3, UGT1A6, UHRF1, ULBP1, ULBP2, ULBP3, ULK1, UMPS, UPK1A, UQCRB, UQCRC1, UQCRC2, UQCRFS1, UQCRQ, USP10, USP15, USP32, UST, UTRN, VAMP5, VAPA, VASP, VAV1, VCAM1, VCP, VEGFA, VIM, VPS13B, VSIG4, WAS, WDR36, WDR74, WDTC1, WNK2, WNT10A, WNT11, WNT2, WT1, WWP2, XBP1, XDH, XIAP, XRCC2, XRCC3, XRCC6, YARS1, YWHAB, YWHAH, ZBTB17, ZCCHC7, ZDHHC21, ZEB1, ZFAND2A, ZMYM3, ZNF442, ZP3, ZSWIM6
